Source: Rummagene, which extracts columns of genes from supplementary tables. Genes are given as human symbols even where the study used another organism, and not in the table's order.

Genes (998): BAIAP2L2, SENP3, ZNF85, CYP2C8, RIIAD1, MGAM2, HCN4, TRAF3IP2, OR51Q1, ADTRP, ZNF541, SLC15A5, PIRT, ACADS, FGD4, TMEM54, OSBPL10, GUCY2C, PALMD, OTOG, SNORC, ADH1C, MOBP, NGEF, EPN3, PCDH8, DISP2, SPATA20, KMT5B, PRDX5, LPIN3, ETV4, UGT1A3, AQP8, RABAC1, STEAP3, AOC1, C1orf210, ANKFN1, PCK1, ITM2C, TEKT5, TAS2R19, GALNT12, CPA2, SLC27A5, F13B, TMC4, PANK1, SLC10A1, NKPD1, CA14, F7, GCNT3, CHMP4C, HOXB3, XK, KCNIP3, CXCL17, ASB4, CMTM4, CISD3, GATA6, MOCS1, NCLN, CHP2, UGT2A3, TMEM253, TRPM4, RFPL2, KBTBD13, DTX4, ADGB, BRINP1, NUPR1, KRT23, SLC6A7, TAB3, PTGFRN, MRM1, ZNF703, MAST1, SEMA3E, PIK3R2, PNLIPRP2, GRAMD4, RHBDL2, FGA, HTR1A, INMT, MRPL12, SLC22A7, KCNJ2, FCAMR, CDCA7, RNF128, ABHD12B, CABP2, DDC, SPR, CLDN2, PIGR, SMIM24, IL37, TTLL6, DCP1A, RNF183, OR2B3, KCTD14, SLC25A10, LHFPL7, PHACTR1, AMBP, SLC52A3, S100G, CNN3, PRSS8, SELENOI, KCNG4, MT4, MAB21L4, GRK1, FGF6, THEM5, XTBD1, TCEA3, TMEM176B, AKR1C3, C1QTNF8, ACSBG1, ZNRF3, TSEN2, OSGIN1, HOXA13, TCAP, CMBL, PNPO, COX7A2L, UGT3A1, CCDC33, CYP2C18, PRR20B, ZNF444, TNNT2, EFNA2, SRL, APLNR, HRH1, IL34, ARSH, GCM1, SYTL5, FSBP, UNC93A, DCN, FSCB, KCNMB2, CYP4A11, TMPRSS6, OR5L2, SURF6, GPX2, GBA3, MANSC4, ERBB2, GSTA2, OR5W2, ZNF648, SERP2, EPHB3, TJP3, AVIL, ATP2C1, FDX2, TMEM171, OR5AS1, RFLNA, PLIN1, TNRC18, CRYGB, CAPN5, GHRHR, HSBP1L1, SLC48A1, OR5D16, CDK18, TXNIP, SACK1A, SH3BGRL2, FUT4, FABP1, ALDH1A1, RORC, KRTAP13-3, PKHD1, LIPK, VILL, DCAF15, SRCIN1, HTR4, RGS22, KRT6C, KNG1, BRINP3, UBQLN3, CYP4F3, CBLN4, ATP4B, TNS3, CTCFL, CCL28, NPAP1, PRKCD, PLK1, WFDC11, OR1S2, AMOTL2, MICALL2, SCGB1D4, CLCN1, GJB1, URAD, SELENOM, LYZL6, PGLYRP4, CCDC183, SRPX2, PITX2, IL33, AKAP14, MS4A12, OR5D13, ADAP1, TMEM63A, CNNM4, DEFB131A, PAX8, TNMD, FBXL22, TNFSF13, ERN2, MRAP2, GGT1, OR9Q1, HOXA4, PSG6, UGT2B7, SLC22A6, HDHD3, CSRP3, SCGB3A2, THSD4, SLPI, FUT3, LPCAT2, EGF, NTSR2, TIE1, KRTAP5-11, CLRN1, REPIN1, GPR15LG, PEX11G, HAVCR1, PRR5L, PPP1R1B, IL13RA2, GDF2, MPI, PIWIL3, RSAD1, NAA11, BTD, LMAN1L, BLID, ARSF, NDST3, TMEM89, HSPBAP1, TMPRSS15, WFDC5, IP6K2, OR5AK2, FTHL17, PLBD1, ALDH3B2, HNMT, AGMAT, DEFB134, ANKRD62, SSR1, PHLDB2, LRRC30, SLC45A3, SELENBP1, CYP2A6, EYS, SUOX, PPARGC1B, GAS2L2, LRRC2, SATB2, CYP4F2, GRM7, OR5M10, GFRAL, FOXA1, SMPX, SRC, PROZ, C16orf89, LGALS9, PDZK1, DOLPP1, NLRP8, GRIN3A, IGSF3, KRTAP5-5, ADAMTS13, AKR1B10, KTN1, CLVS1, GFER, GRK7, CANT1, OR5I1, PEBP1, GAL3ST2, ATP1B1, TMEM238L, ZBTB7B, IL17RE, TCF7L2, DYTN, MED24, DCST2, MYH7B, KCNE3, MMEL1, CHD2, TNS4, SEMA4B, DAGLA, NAPEPLD, TGM5, AP1M2, PDZK1IP1, ASB12, EPPIN-WFDC6, RBBP8, MOGAT3, TSKU, CDC42BPA, KRTAP10-4, C1orf226, DHRS11, UBA7, ERICH5, HOXB4, AKR7A3, IFNA8, APOD, PKDCC, NR2F6, OPLAH, C10orf120, KITLG, IL1R2, CD320, HOXB7, GPR39, CAPN9, PHGR1, CYP2S1, WNK2, RILP, SLC33A2, LRIG3, NLRP13, THRA, RIPPLY1, KCNE2, ACSF3, RNASE8, BOD1L2, EPPIN, GAS6, HNF1B, GPRC5C, TDRD5, TSPAN6, CC2D1A, CES2, GSTA5, TAS2R46, MS4A8, MUCL3, RDH16, EPHX2, RNF186, KANK4, HTN3, DNAH17, HRCT1, SHROOM1, PDIA6, HJV, LIMK2, DTX2, NR0B2, ST6GALNAC1, HOXA7, IGFL2, CIAO2B, INPP5J, RERGL, RAP1A, PPP1R9A, C1QTNF6, ACBD4, CDX2, HOXA5, NR5A2, NCKAP5, HOXA6, VWC2L, UNC119B, LCT, MYBBP1A, TREH, CDK3, CHAD, NAE1, FAAH, SPATA3, FREM1, RSPH1, PRSS21, PRUNE1, MORC1, PDE6A, C1QTNF1, SPINT3, HOXB6, IKZF4, AQP12A, GDPD2, ADAMTS15, PRLR, FZD5, SACK1B, SPON1, C1S, PKP2, MINDY1, HOXB9, TLE2, COL10A1, SMIM32, ESRP1, UGT1A8, SOD1, PGLYRP1, FERMT1, ANKRD40CL, CRYGC, POU2AF3, LOC728743, GP9, HOXD4, RAPSN, C14orf180, GPA33, OR5D18, SLC13A2, MGST1, BCL11A, HACL1, ATP2C2, TMEM125, HNRNPAB, TMT1A, PDSS1, MLXIP, GUCA1A, WFDC9, GLI4, ALOX15, NOX1, MUC5B, LGALS2, CYP2B6, SLC4A4, KCNQ1, SERPINA10, FOXD2, C9orf152, LGR6, FAM217A, F2, PSG5, OR5F1, CFTR, HSD11B2, SLC25A34, DDO, SRGAP1, CFAP65, SULT1C2, SPINT4, KCNJ1, GNA11, TMEM98, KLHDC7A, ALX1, FUT6, SOD3, NOXO1, HMGCS2, FBP1, ATAD3C, HSD3B1, CHRNG, NXPE4, HOXA9, NQO1, C8orf89, WFDC10B, DEFB1, BTNL8, SPAAR, ANKS4B, MEIOB, SHLD1, LALBA, FTMT, MESP2, ADH6, MOGAT2, MIGA2, PI3, CASP5, DMBX1, CACNG1, NAT8, DEFB135, TIAM2, ALDH3A1, SPHK2, RFPL4A, EFNB1, OR10H5, PCDH1, OR52I1, LGALS4, GGT6, OR51B5, MAT1A, VEPH1, NRIP1, MICAL3, ALOX15B, BAHCC1, C15orf62, OR51F2, MYOM1, SCG3, OMP, FUOM, RHOBTB1, KRTCAP2, TRIP6, HOXB5, KLF8, HOXB8, LIX1, CLCNKB, UBQLNL, CREB3L3, ARHGDIG, SLC52A2, CEBPA, PCSK6, TMEM123, SPACA3, PSG1, MGST2, CLRN2, RPL18, XAGE3, FETUB, CPT2, SNX31, PKDREJ, HNF4G, AKR1C2, FGG, SLC9A2, REN, CDK5RAP3, TAS2R31, CPXM1, RNASE7, CAPN11, PRXL2A, SOX9, PRM3, ZNF629, MMP28, EDARADD, SETD4, ERBB3, OR8U1, OR2J3, WFDC13, TMPRSS4, VSIG2, ARHGEF40, ARHGAP8, CASTOR1, CXCR3, SRI, LDHB, OVGP1, USH1C, ADCY6, CES3, OTOR, CTDSPL, YBX2, CMAS, ZBTB7A, ADRA1D, EHF, SLC47A2, CIMIP4, MAP3K21, PPP3R2, MRPL37, ZNF575, AGTR2, ACVR1B, SPATA9, HNF1A, ADRB3, OR5L1, OR2W1, CYP3A43, NAV1, TACR2, CASQ2, TFPI, SPINK1, CD177, ZNF662, XDH, PNLIPRP1, SRPK2, SLC39A5, GLOD5, RBPJL, COL17A1, PAQR5, LYPD8, SERPINA7, COX14, PBX1, SPMIP4, CPSF4L, HOXA10, UGT2A2, AGMO, CHRNB4, CCBE1, PRM2, TNIP2, VSTM5, COXFA4L3, PRR15, PLXNB1, RAVER2, FUT2, LRRC31, ZNF358, UGT1A9, COX19, TMEM35A, SEMG1, OR5D14, MROH7, COASY, ATP8B1, RGS6, HIF3A, C11orf97, CABLES2, TTC6, TEX35, ARL13A, CC2D2A, POTEE, TMPRSS2, IREB2, TMC5, VSIG8, SUSD1, TTC38, VSX1, ZBTB38, RGMB, CRYGD, RBP2, PSG4, ESR1, DCST1, TRMT112, NLRP9, NWD1, GMFB, OR2S2, NDRG2, PPP1R14D, WFDC6, TAS2R20, STMND1, UBXN10, CCDC175, GPD1, SPATA31E1, TMEM213, MLEC, IL40, WDR41, TRIM14, SCNN1D, SLC52A1, HRC, TMT1B, OR5M11, CDHR1, MSGN1, INTS8, C7, LGR4, SACK1E, RGS21, KRT222, EVPLL, LRRC75B, OR6S1, KLF5, ZNF233, WDR90, GPR160, SLC22A5, TRIM51, UTP14C, FAM3B, CX3CL1, ISX, RMDN2, NBL1, LEAP2, NHSL3, OR2G3, ZNF90, C3orf85, ZFAND1, GDPD3, SFTPA2, PMM2, OR52I2, SPACA4, SLC16A5, GP2, SLC15A2, SNTN, WFDC10A, TBPL2, KLHL30, NAT2, HTN1, ZNF737, KRT3, RTBDN, MROH9, HOXA11, KRT14, STARD3, PLA2G2A, GGT7, RAB20, IP6K3, CPNE6, KCTD17, AIFM3, SLC19A3, KLHL38, FKBP5, RPIA, KCNV1, ADAM32, TBX10, ATP6V0A4, PVRIG, DHRS2, PAQR7, SLC23A1, HOXA2, IGSF9, OR10AG1, CLRN3, SLC25A33, AKR1C1, FRRS1, PLCD3, RAET1E, LRIT3, TAS2R13, OAS1, IGSF23, APBB3, EVPL, TMEM141, UTP20, E2F2, CHRNA2, CLN3, TST, PROM2, TMEM72, RAB27B, OR9Q2, BDH1, PHKA1, CCDC196, ODAM, PLA2G4F, MAGEL2, UGT1A7, SLC16A14, S100A7, PDE7B, ZNF775, ABO, VSNL1, FOXP2, CYP4F11, IFIT1B, VSIG10, RNASE1, MAP1LC3C, GRXCR2, ASPG, LIF, TFF3, FAM240A, RAVER1, GPT, WFDC12, E2F8, SLC39A2, EDN2, ALPG, SLC10A5, VEGFA, CYP4F12, KRTAP10-5, TNFRSF6B, CYP2A7, ACOX2, SPATA46, SRPK1, PGAP3, KRTAP5-10, CALML5, TRPM8, RAPGEFL1, FBXL6, CYP2D6, NAALADL1, IL27, LRRC66, CDC42EP5, PIWIL4, CRACR2A, AGXT, OR9A4, EPB41L1, PLEKHS1, TNP2, C10orf105, CATSPERQ, FMO3, SLC67A1, CIMAP2, SLC5A9, NIPAL1, GLRA2, SLC38A4, MYO1A, REC114, CFI, HBE1, FOXN1, SLC28A2, PNMT, DSCAML1, FBP2, UGT1A6, SH2D4A, PDK2, EBNA1BP2, SH3RF2, KLHDC8A, FAM3D, ZNF185, FOXR1, ALDH3B1, GABRP, OLFM4, CERK, MAB21L3, VTCN1, C4BPB, TLN2, GRM1, PODNL1, SELE, ZMYND8, C4BPA, MATN4, C1orf159, LGALS3BP, ABCC3, SMIM35, CDX1, TMEM37, GIPC1, RNF43, OR6C68, CIROZ, LENG9, IL20RA, VDR, MPST, MID1, SLC2A10, SULT1A2, ACSS2, PKLR, LCN2, CYP4F8, SLC37A1, HOXA3, EPHA1, KRTAP13-1, BICDL2, MC3R, LRTM1, LRRC38, RBBP8NL, IYD, CLDN19, UNC93B1, RASL12, CYP2C19, ADGRG1, KDM4E, AQP4, SMC6, PRR15L, ACACB, CBLC, TMEM82, EXOC1, ZG16B, AKAP6, CCDC9B, IL2RB, NUAK2, RDH5, NRTN, S100A9, KRT7, OR5B17, CREB3L1, FABP3, OR1S1, STMN4, CFAP47, KBTBD11, CLEC2A, CLDN8, ITLN2, GALNT5, SLFNL1, OR2T2
Column: 41588_2026_2755_MOESM6_ESM.xlsx-top1k_proteinCoding_gene-Topic40_Gene

Genes (998): HEPACAM, PHOX2A, SPATA31F1, OLFM2, TAC4, OR13H1, TDRP, HSPA12A, CTXND1, LCE3E, PYGO1, HOXB3, IGFBP6, TMEM278, PRDM16, HOXB2, TSHZ3, ENAH, OST4, STEAP4, PMEPA1, RGS3, DLC1, RUNX1T1, GPC6, OR6Y1, PHLDB2, FGF4, MEIS2, MARK1, AXL, ARID5A, GRIP2, FHL2, SEMA5B, POPDC1, CSMD2, PCBP3, ABCA9, PRKCH, PRCD, C11orf96, COL27A1, CHN1, GLI2, LRRC10B, CSPG4, FXYD7, GPR162, UNC5C, COX4I2, PTN, RGS16, CCDC8, AUTS2, PFKFB4, EHD3, SETD7, NFIB, NFATC2, ITGA3, NKX2-3, KCNT2, CT47A1, VN1R4, SRPX2, PHF21B, PCDH1, FAM13C, MYOT, USP2, TNC, MXRA8, PYROXD2, MMP19, NLGN4X, ALK, CSRP2, SCN4B, TMTC1, CRYAB, KLHDC8A, ZIM2, FRMD6, CADM2, RGS4, KCNS3, DCLK2, INMT, TMEM212, GPR173, MYLK2, DAB2IP, ARMCX1, COL8A1, C11orf91, CELSR2, SDC2, CDC42EP1, PDGFA, CRMP1, KCNH1, PLEKHA4, NOTCH3, SORCS3, KCNB1, TLE6, LDB2, MAP1A, DZIP1, ANK2, MAP1B, COL9A3, RPE65, FERMT2, VIM, CCDC192, BCAM, CADM3, SH3BP2, AFAP1L2, OR6V1, RTP1, PLPP7, KRTAP2-4, SERTAD4, OPA3, RASSF8, PDGFB, SLC6A9, ACTN1, TMEM200B, ADAM33, COL4A1, VGLL3, SERPINH1, PDE3A, METTL6, PCDHB1, TMEM239, ANGPT2, FOXD3, SH3BGR, PDZRN3, BGN, COL5A3, FBLN1, FBLIM1, LCA5L, PXDN, NTF3, ATOH8, TPRG1, TAGLN, EBF2, FXYD1, PDLIM3, SOX8, CAND2, GJA5, TWIST2, AGTR1, FBXL7, STUM, SLC4A1, AEBP1, ANKRD65, FGF12, HAND2, KRT82, C1QTNF1, GARIN6, LMOD1, KRTAP2-3, FN1, MCAM, VSTM4, CT47A7, OR51E1, IL34, MPDZ, NODAL, FXYD6, TCF7L1, SPTBN1, ADGRB3, RDH8, NRP1, GPR21, HIGD1B, FMOD, SYNE3, S1PR3, MB, RXRG, DEFB124, FZD10, PLAT, CACNA2D1, NFATC4, FADS2, SYPL2, TRPC4, DNAJC6, MPP2, LRCOL1, GAB1, EMILIN1, FRMD3, GDF1, BTBD3, PSD3, AGAP1, TRIB2, FBXO17, CPA1, PLXNB3, KBTBD13, ARHGAP6, CKMT2, FAM110B, CIMIP7, ADCY6, TCF21, ZNF667, MGAT3, KCNQ4, NR2F1, COL4A2, FOXF2, SH3PXD2A, DNAI2, SLC43A3, PGPEP1L, PCSK2, SLC25A18, SSBP4, S100A4, IL1R1, PAMR1, MEIS1, AKAP12, EPHA7, CASQ2, SAPCD1, C8orf88, MYBPH, PCOLCE, MYOCD, PAPPA, ZNF454, TMEM178B, GUCY1B1, NIM1K, EHD2, SLFN12, PLAC9, GJD3, GPSM1, SPRY4, PTP4A3, ANGPT1, CUEDC1, PALD1, THY1, PEAR1, OTUD6A, ARHGEF7, PCDH17, DEPP1, SERPINE2, TTR, KIRREL1, GAB4, KIAA1755, PPT2, CYP4X1, CPA5, PGF, TMEM240, GTF2A1L, PMP22, GRM3, EGFL8, CRHR2, NRM, RBMS3, RET, NEGR1, HES4, MAGI2, ARHGEF40, LAMA5, LRRFIP2, RELN, CACNA1S, LAMA2, TACC1, MICALL2, DSPP, MEF2D, RCAN2, SOHLH1, KLHL38, ELN, CYP21A2, ADAMTS1, TMEM108, KCNJ8, MXRA5, P2RX7, ISYNA1, ZFHX4, ADGRL3, HPSE2, RDH5, LRRC52, ZSCAN4, C20orf202, PLXND1, CCDC9B, FAM162B, CALD1, MYH11, OR2T4, TRIM47, EVC, S1PR5, IL17B, TIMP1, SLC7A2, SYDE1, CSF1, CNN1, REM1, NAALAD2, SOD3, C8orf48, PABPC5, SCRG1, ADAMTS14, ENOX1, BEST1, VN1R2, CD276, COL5A1, NAV1, RARRES2, FOXF1, NHLH1, ABCA8, KCNT1, HOXC8, CDH16, TMC2, SLC16A2, EBF4, IRS1, TRPM4, C20orf141, RTL8B, CRISPLD2, ZNF677, HS3ST3A1, TNS2, COX7A1, ZNF626, ACKR3, CACNA1H, ATP6V1E2, SCARF2, TENM2, C3orf70, SALL1, SSC5D, EGFLAM, FLRT2, ALDH1A3, FAM135B, NFATC1, SNX21, CCL2, COL6A1, PLS3, LRCH2, FIGN, ZEB2, ANGPTL7, UCN2, FSTL1, EPHA3, DDR2, JAM3, TMEM17, TECTA, ADCY5, PRR16, C11orf58, PTPN14, GFPT2, STAC2, LAMC1, NEXN, TNNC2, FOXS1, PRKG1, GUCY1A2, ITIH5, CCT8L2, MPZ, MS4A10, SLC38A9, DNAH11, TUBB6, NDRG2, CXCL12, FBLN2, PLCB1, MAMSTR, LDLRAD3, KCNK3, MUSTN1, NID1, KCNA10, AFAP1L1, FXYD6-FXYD2, PTPRS, FAM78B, AHDC1, TUSC1, TIMP2, VASN, PHACTR3, HEG1, RERG, BCL9, TMIE, NLGN3, HAPLN2, C12orf76, PGAP3, ETV1, ARHGAP23, HTRA3, ALLC, SPON2, WLS, S100B, FRZB, TGFB2, MT2A, ADGRA2, FAT4, PI15, APCDD1, ABHD16B, IGFBP7, TTYH1, DOK6, ACAN, CACHD1, HHATL, S100A3, SOX5, LYST, NRP2, GPX3, ADAMTS12, PMP2, MSGN1, DKKL1, FGFR1, TMEM95, KCTD11, MAB21L2, TMEM204, FGF2, DMPK, PDGFRB, PKDCC, TNFAIP2, NTMT1, OR51D1, ARHGEF10, PCDHA3, ANKRD23, GDF11, DLX1, ANKRD39, SFRP1, NID2, PRRT1, RASGRP2, OPN4, PLPPR4, TSPAN31, ADAMTS8, GPR176, GULP1, TPM2, COL3A1, IGFBP5, GJA4, CACNA1C, A2M, ZNF638, COL1A2, ADGRF5, MMRN2, C2CD2, ANTXR1, NR2F2, RNASE13, C8orf58, FADS1, COL16A1, SERPINA5, MSRB3, TEAD3, ALDH4A1, MAMDC2, BAHCC1, LGI4, SLA, CDH2, RBP1, NACAD, THBS1, VWA1, PTPRM, MYO3A, RAB31, TRIM66, NMNAT2, PPP1R18, LAMA4, ZNF660, SHANK1, RRAD, TMEM132E, IFI16, TEF, DNAJC5B, SERPINA3, CCDC89, CALHM2, LDHB, SIX2, STON1-GTF2A1L, COL1A1, FLRT1, KRT71, CRIP2, KLHL30, DZIP1L, PRSS54, CIROZ, OTOGL, CFAP45, IL11RA, TP53TG5, LARP6, ARHGEF10L, ITGA11, DTX3, SOX10, PARVA, ZNF135, IL24, EXTL1, HFM1, ELSPBP1, FBN1, XKR4, UBTFL1, ARHGEF25, KLF9, IL25, ENPEP, LOXL1, PDLIM4, DKK3, COL5A2, CMTM5, DENND5A, STAC, RAB32, SGIP1, LZTS1, INSC, TANC1, ANOS1, GPR17, RADIL, AOC3, TP53BP1, GNB4, HSPB2, RGS7BP, VAX2, CREB3L2, SH3RF3, ARHGAP10, STEAP1B, RBMS1, GNG11, FEZ1, CDK18, OLFM1, WNK3, DPY19L2, IGFBP4, PTMS, HOXD8, ANKRD1, TEAD4, GHR, TPPP3, PTH1R, PALM, TMEM47, ENG, FARP1, SLC8A2, RGMA, DHH, PCARE, C10orf67, GFRA2, PACSIN3, FLNC, NRIP2, APOL6, ABCC9, AGT, OVCH2, ARHGAP1, MYL3, TRABD2B, COL6A2, FCGR2B, MMP17, AVPR1A, CLCN1, OLFML1, DLX5, BOC, TRIQK, GPR37L1, MGP, GUCY1A1, GPR4, HTR1B, NT5C1A, PCDH18, GABRG3, ISLR, CSNK2A3, INHBE, TRPV2, RFPL4B, GPR20, LPL, TMEM182, CT47A6, FABP12, TMPRSS5, DUSP14, STARD8, SCARA3, SOWAHC, ANGPTL4, OLFML2B, BHLHE22, ARNT2, RBPMS, HAS2, PCDH10, HSPB8, F2RL2, COL6A3, C1orf198, BSPH1, RYR2, EPHX1, TPPP2, DAAM2, PRELP, EPHX3, CNTLN, GABRG1, PDLIM7, CHL1, MRGPRF, NPAS3, SLCO1C1, CNTN4, CDRT4, ITIH4, ZNF705A, BCAR1, SCN7A, HES1, NHSL2, MICU3, AKT3, ZNF536, PRDM11, APBA1, FHOD3, FAM170B, CYBRD1, FIBIN, TGFBI, TEAD2, ZNF197, ARHGEF17, CHSY3, GNAO1, RASAL2, PLP1, DBNDD2, DCLK3, RGPD4, RARG, NDST1, RTP2, CYP7B1, COL18A1, FXYD3, WNT6, RASL11A, MSC, PEG3, ADAMTS9, ART4, RTL5, ANO1, TINAGL1, HOXA2, PTPN13, ZNF98, MYL9, CNN3, NGF, GLI3, SSTR2, MAPK10, WFDC1, SPACA6, EQTN, PRDM1, TBX3, CLIP3, EFS, ST6GALNAC5, MAP7D3, TBXA2R, ERFE, PDE1C, SMTNL2, BMPER, SEMA4C, FOXL1, COL9A1, SYNM, EDNRA, RCN3, LDB3, GRID1, EMP2, TBX2, LRRC49, PDZRN4, THPO, ATP1A2, PCDHAC2, KANK2, LAMC3, QKI, NES, LHFPL6, RHOJ, HGF, TBC1D19, IFFO1, PTGIR, IGFBP2, ARC, ANGPTL2, ZSCAN1, HOXC4, CLCNKA, ADARB2, ZNF408, HRC, HAUS7, PLCZ1, TRNP1, TMEM74B, LCAT, KCNA5, CT47A10, CERS1, KLF15, PPP2R2B, MC2R, HUS1B, OLFML3, NPR2, PKD2, GGT5, PHLDB1, SHISA4, TSPAN11, ADISSP, DIP2C, CAP2, PRRX1, FAM181B, LCE3D, OSBPL5, MYBPHL, CDH19, COL15A1, RHBDF1, VASH1, OR7A10, GDNF, IL1RAPL1, SNCG, SERPING1, TSPAN6, SHISA9, RGL3, SPARCL1, CHST3, CNRIP1, ADAMTS10, CHST8, SLC12A4, CDH6, ARHGAP39, GFRA1, BLOC1S1, TIPE3, AZIN1, PKNOX2, TIMP3, CRIP1, NRSN2, CSDC2, FAAP20, DDAH1, OR14C36, TMEM200C, ASB11, CETP, SPP1, SPATA13, SOCS3, NXNL2, IPCEF1, SERPINA4, ST3GAL4, GEM, PCDH9, CRTAC1, NAT14, CALHM5, SCN2B, RBPMS2, SLC6A1, SLC35F1, PRIMA1, ABLIM2, GJC1, FST, FSTL3, ZNF22, AKR1D1, SNAI2, ERICH6B, NGFR, ASTN2, SEMA5A, PHYHD1, KLHDC8B, CELF3, WTIP, SLIT3, CIB4, NDUFS2, CCL8, IGSF9B, ADAMTS15, RGR, RASL12, EDNRB, RHOQ, WDR38, FHL5, POFUT2, C11orf52, ID4, NRG2, FHOD1, OR51E2, NPAS4, C1QTNF2, MASP1, FOXC2, OSMR, COL12A1, P3H2, AMPH, METTL24, MYOZ3, GPC4, MAB21L1, LRFN5, SYNPO, KCTD15, MFGE8, SPATA31F3, SORBS3, GALNT16, ASAP1, ZNF503, PPP1R3C, TGFB1I1, HSPB7, ESRRB, OXR1, ANGPT4, EBF1, RAB38, CSRP1, CD248, ADAMTS2, PRICKLE2, C1orf94, ADCY3, IL16, NTRK3, COLQ, GRIK3, NFASC, IGSF1, CAVIN1, ARHGAP29, CAVIN3, JPH2, ITGA7, TUBA1A, TUB, COL25A1, CLEC11A, SOX13, SPARC, ADAMTS5, TMEM100, AMOTL2, ZNF492, HEYL, CAPZA3, ZDHHC11, KLF11, SORCS1, KCNE4, ADAP2, ATP10A, PPP1R14A, ITPRIPL2, TMEM94, STON1, MARVELD1, FSIP1, LCTL, LRRC4B, EVC2, PHLDA3, TCEAL7, AWAT2, COLEC11, SLC22A17, PLSCR4, VCX, RCSD1, PERM1, KIAA1614, HEY2, DGKG, CHRD, ADAMTS4, GLIS2, EXOSC9, CFAP300
Column: 41588_2026_2755_MOESM6_ESM.xlsx-top1k_proteinCoding_gene-Topic41_Gene

Genes (1000): ERICH3, FGF5, PLET1, PCDH10, COX7B2, POU4F2, C9, OR5P3, APBA2, GPX5, SLC35F1, CERKL, FOXG1, VGLL3, PLPPR4, OR10S1, FAM162B, SNTG1, RELN, SMPX, LYPD1, ZNF185, GSTM5, PPDPFL, SLITRK5, AVPR1A, BOC, TTR, COL3A1, MS4A13, VWC2, TMEM35A, CDH7, AFM, SLCO6A1, COL24A1, DEFB124, ATP6V0D2, TMEM52B, SHISAL2B, GCSAML, NRG3, SPART, REG1B, CD34, TCERG1L, CST7, FRMD6, RFPL4B, CES1, CACNG1, TMEM215, LPAR3, GDF10, SMC6, SUSD5, SYCE1L, ZYX, TNR, CETN1, KRTAP22-1, PNMA5, OTX2, FSIP1, CD33, KRTAP19-1, OR2C3, PGPEP1L, SLC22A1, ISL1, ASCL1, SOX17, CLEC5A, DEFA1B, PLG, VAV3, KRTAP25-1, ANXA10, HEPACAM, PPFIA2, FAM110B, FGF6, REG3A, EMILIN2, REG1A, MFAP5, PHLDB2, SERPINB10, KCNH5, SERPINA11, OR2M5, EOMES, VIP, PRSS2, TSPAN2, KRTAP19-3, CARD16, LUM, TSPYL6, SOX5, PRPS1L1, ADAMTS5, PTF1A, KLRC3, CLCA4, GALNTL6, DNAJC5B, GPAM, GRM3, OR6V1, RAMP3, JAKMIP3, ST3GAL6, KLHL32, MARCO, P2RY4, CAVIN2, CAMK4, UBE2QL1, SERTM1, DIPK1C, SMCO2, RGS7BP, NEUROD1, ARHGAP15, ITGBL1, TP53AIP1, AMBN, FERD3L, KCNU1, FAM124B, LRRC3B, ADGRL4, FASLG, FRMD4B, IFNA5, CYP19A1, DCT, CLCA1, MAGI2, SPIC, NAALAD2, MAFB, LAMA1, OR10G7, CCDC85A, SEMA3D, IRX6, KRTAP15-1, ATP13A5, LRRC39, FOXB2, LRRC18, PDE1C, PTCHD1, SLC35F3, HDAC2, HGF, OR5A1, AEBP2, EPHB1, PRKG2, OR11L1, RPL10L, CTXN3, ZFPM2, DLGAP2, MAGEB10, ACOT9, NXF3, KIAA1217, EFEMP1, FSCB, IDS, POU4F1, ZFP92, HDGFL1, CCER1, MMP10, CDO1, HPGDS, MC2R, VSTM2A, OR5AC2, RSPO2, LYPLAL1, HMHB1, ACTBL2, FLRT2, USH2A, SOX21, KIR3DL1, SMIM21, OR9G1, PRRG3, CT47A1, SLIT3, PTPRZ1, TRHR, GRIA3, TIGIT, UNC13C, SIX6, PON1, INMT, DCX, CTLA4, FIBIN, ALPK2, TMEM200C, KCNN2, CST11, SLN, BDNF, ANKRD66, ST6GALNAC3, GPNMB, KRTAP6-3, THBS2, CST3, PLP1, MAGEA8, TUBA3C, MYOM1, MAB21L1, THUMPD2, SEMA3E, ZSWIM2, CDYL, CLEC4C, DNASE2B, COL4A1, KRTAP19-7, PAX3, OR14C36, RNF113B, DEFB119, RERG, PFN2, BCAT1, ZNF366, WDR49, PRG3, CD200R1L, OR4A47, CAPZA3, SLC44A5, FATE1, PDE4B, C11orf42, PGM5, OR6N1, PCDH9, SALL1, GNAT3, ESRRG, GDNF, ALX1, CLRN1, OLIG3, ADH1A, RFX4, CRYGB, GPX6, GJD2, FAT4, KERA, KRTAP24-1, HBD, INSC, MASP1, SLC38A11, OR10G9, CHODL, PTGS2, CH25H, OPN4, IGFBPL1, PCDH15, TM4SF18, NPY2R, COL6A6, SERPINB3, ATP1A2, LAMA2, CDH18, RSPO3, ENPP2, MAGEB16, GREM2, PAMR1, IVL, CDC14A, DPYD, CSMD1, NYAP2, PLA1A, INSL4, NTRK3, CSMD3, POU2AF2, FGF16, QRFPR, COL22A1, TRIM64C, OR8U1, C1QTNF7, OR5L2, KLRC4, CLDN17, FIRRM, CT47A6, PRSS1, TSSK1B, NETO1, TMEM45A, BRINP2, OR4D5, SERPINA9, C3orf85, OTOG, SCN3A, ASIC4, ASTN1, NKX2-2, COL8A1, MSR1, HTR2A, NCAM1, ADAMTS18, AICDA, CCL7, FRMPD2, CRISPLD1, TRHDE, KSR1, KRTAP19-2, CIDEA, ABCB4, PRKACG, NTS, IRAK3, GNG11, CCL13, IL10RB, CCDC68, NXPH2, CXorf65, EQTN, DPT, GUCY1A2, TAAR5, ABCA8, KCNAB1, ATP10B, CYP1B1, SYNDIG1, ITIH5, NEGR1, GATA1, KYNU, OR51E1, ADGRL2, CCBE1, OR2F1, TMEM132C, USP28, IFI44L, KCNIP1, KIF25, COL11A1, CRNN, ST8SIA1, APOB, GPRIN2, SLC13A4, TNP1, KEL, TMEM225, NRG1, GABRB1, TMEM26, STEAP4, ACTL7B, KRTAP22-2, PCDHA12, SDR16C5, APLNR, CD300E, NFIB, KCNJ12, CYB5A, KCNC2, SLC22A16, ARHGEF4, PTPRQ, LOC100533997, UBASH3B, ABCA4, GBP7, RTP2, FBN1, LCE1C, SLC6A5, BARHL2, SSTR1, TENM1, C3orf80, PTCHD4, BFSP2, PDE6H, GRID2, TMEM74, OR8B2, LRRC55, SLITRK2, RORB, LIFR, KRTAP6-1, LRRC30, HECW1, IGSF5, DDI1, TMEM196, FAM180A, DSG4, CSN1S1, SERPINB4, MKRN3, NEFM, TTLL7, ELMOD1, TEKT4, AFF3, CLCA2, SIAH3, CRYGC, LAMA4, SYT10, SLC13A1, DEFA5, SLC16A12, SFRP1, UBE2E3, KLRC1, OR10J1, MSGN1, C6orf163, NOL4, SNCAIP, HTR1B, OR2F2, CALB1, FAM184A, NCAM2, OPRM1, TREX2, SPATA16, DEFA3, DAOA, LINGO2, SLCO1B3, SLCO1A2, RASGEF1A, DCSTAMP, SLA, RGS17, TRPC4, KLHL34, DGKI, CDH20, OR5D13, KLRC2, SPATA4, FBXL7, MYCT1, MORC1, PRKCQ, WNT2, SNRPN, TPO, ENKUR, LCE1B, CCDC198, POU3F2, DEFB112, TBX15, ST6GALNAC5, SERPINI2, RHAG, FGF13, PTCHD3, PDE1A, EMCN, SDR42E1, CTNNA2, PDZRN4, TUSC3, NOX4, ADGRF5, CALCR, KCNE4, GJA5, SERPINB13, PAH, AK5, ZP4, ACOD1, CAVIN4, NEB, ADGRL3, ROBO1, RGS13, SLC7A14, HOXD12, ACTL7A, FAM47B, GPR119, GALNT14, PROK1, OR9G4, PRSS23, MMP27, TXNDC8, SOHLH2, CD28, GPHB5, KCNJ18, OSR1, SMLR1, ERP27, CT47A7, WT1, TFPI2, OR6K6, SERPINB11, VCAM1, ADAMTS16, FXR1, CCDC80, RBPJ, S100A9, KCNJ1, RIT2, KRTAP19-5, CCR4, PLCB1, PHACTR3, INHBA, IFNA14, C8orf74, GGTLC1, MBL2, GAS7, KIAA0408, GPC6, FIGNL1, CADM2, HDC, ARPP21, OR8K1, OR10G8, FGF14, NID2, PRG4, TAGLN3, PMFBP1, GRIK1, OCA2, ANKFN1, ITIH2, PPP2R2B, GALNT13, RERGL, CD93, WLS, EDNRB, ONECUT2, SSTR4, FREM3, DEFB110, RYR3, SASH1, OR2T4, LMNTD1, MPPED2, SPRR3, CLEC14A, MMRN1, TNNT2, LDB3, GPR6, KPLCE, SYT1, DSCAM, ZNF80, GPR88, GPR25, ZNF474, PP2D1, KRTAP19-6, GRIP2, CD1A, APCDD1, ATP1B4, CRYAB, GFRA1, FAM135B, TBCA, PLCXD3, GRIK2, GRAMD1B, SPACA7, NOSTRIN, SELP, CDH2, CD96, ZNF273, FAM216B, ARR3, REM1, RIOX2, UGT3A2, SPMIP8, HSPB2, CNGB1, KIR3DS1, CPA1, PPP1R1A, VAT1L, SERPINE3, HBB, NATD1, DCHS2, CCDC102B, GPR12, KRTAP20-1, SHCBP1L, GRIK3, DPP6, SLC5A7, EDDM3B, IL16, LAMP5, MYH15, GC, TMEM64, GDF2, VXN, MMP13, CADM3, CHRM2, ADAMTS17, PALMD, PTHLH, OR2A12, HCRTR2, ROBO4, IFNA1, CLDN18, REG3G, TACR3, CNIH3, PDC, SYNE1, SLC10A2, ERBB4, RD3, TEK, FSTL1, GPR174, OR51B6, CNBD1, PDCD1LG2, PLD5, NWD2, GABRR2, NREP, SORCS3, OR8J1, OR5K4, TNIP3, OR2T1, SNAP91, OR5D14, C14orf39, ZBED2, AFF2, POU2AF1, GOLGA6L1, PAX4, OR5H6, FABP7, SPARCL1, IL17F, SORCS1, ANKRD62, GUCY2F, LRRC7, MEOX2, ST8SIA5, ZNF831, PCDH18, ZPLD1, OR8D4, NGF, SERPINA2, MTNR1B, KIAA1210, CTSL, FGF10, ASB5, PTPRM, KHDC1L, KCNB2, MYOC, CYYR1, FABP6, LRIT1, OR51I2, PCDH19, TAC1, MMP1, CNTNAP4, SLITRK4, CLVS2, TAAR9, DIO2, MMP16, NMUR2, SCRG1, COLEC12, OR2W3, PRR27, EHD3, MEDAG, ADGRF4, SH2D1A, PRKD1, MYH1, OR8B8, OR2A5, MAS1L, CXCL14, OR6N2, C18orf63, KCNE1, THBD, CNTN6, TSPAN11, LSAMP, NECAB1, CRYGD, FIGN, GRP, MAGEB2, SYT6, HS3ST3A1, COL12A1, IL1RAPL1, SLC4A3, FAM170A, HHIP, TRIM49B, TPH1, OR5P2, DEFB118, COL4A2, PRRX1, GTF2A1L, ANO3, HHIPL2, STS, MAMDC2, APOA4, SLC16A9, LDB2, KIR2DS4, SLC22A2, PTPRB, ICOS, NOBOX, FAM171B, ADGRG4, C8B, RS1, OTOGL, GPR149, TRIM51, OR51D1, IPO5, CHL1, SLC6A2, DSC1, TYR, MS4A4A, HAO2, DEFB121, OR2M2, RGS8, OR8B3, CARD18, BMP5, GPR50, RGPD4, MFGE8, MPDZ, DDX53, HAND2, SCN7A, AGTR2, JAM3, TF, ACKR1, SBSPON, GABRA4, CPB2, FYB2, KLRC4-KLRK1, OR5L1, CD226, OR6T1, NRK, MAL, BHLHE22, C10orf71, OR51S1, ANGPT1, THSD7B, OPRK1, PCDHA11, VEGFD, SOX11, MMP12, HS3ST5, ITPRID1, MSTN, DCLK1, PF4V1, OLR1, THEMIS, CD4, CDH12, TRPC7, ZNF385D, FSHR, OR5H2, CPA3, IMPG1, HRH4, NXPH1, SLC9C2, CRHR2, SLCO1C1, LHX9, OLFML1, KRTAP6-2, PLCZ1, PENK, NGB, UBTFL1, BNC1, NOX3, OR5D18, PLA2G7, OPCML, MMP8, CXCL12, BRINP1, LRFN5, UGT2B28, OVCH1, TWIST1, SERPINB2, RTP1, CCL1, NLRP3, PRTG, TAAR8, NLGN4X, EIF3E, DPYSL3, FCN2, SLITRK1, FMO3, PCSK2, TDRD5, MYH13, TMEM100, CLEC1A, CLEC4D, LDHB, PEX5L, RCN1, TMPRSS15, KCNG4, PGR, UBE2U, IL12RB2, CKMT2, FAT2, GABRG1, ANOS1, FABP4, CAMK2B, KLHL14, SLC25A52, RIMBP2, NKAIN3, HMGCLL1, COLEC11, CD200R1, RP1L1, ACOT12, FBN2, PAX6, CNGA2, TRPV5, OR2A25, ITGA8, POLI, OR2B11, TIMD4, PTGFR, MMS22L, MAGEA10, UNC5C, DSG1, CT47A10, PDE4D, DCC, GABRA3, SULT1B1, TMC1, OR5D16, PRKCH, CHAT, CNTN3, DCLK3, HTR3A, SLC18A3, TARP, OR2T6, XIRP2, ACTRT1, RAX, TSLP, VEGFC, DSEL, SOX14, SGCD, MMP20, DDAH1, CALHM6, ZNF385B, KRTAP19-4, CST8, SGK2, HSD3B2, ASTN2, GPM6A, C1QL2, FAM181B, RUFY4, OR8D2, OR10G4, PRB3, LAMB4, GBP6, PTX3, IFI44, PDE10A, IGFL3, CST5, ITIH6, ALB, LHX8, AARD, NELL1, NNMT, ADCY1, PRDM13, VIT, TNC, SLC5A12, GABRG2, LRCH2, TBR1, GALNT15, TGFB2, ACTC1, LMO3, PCDH17, SLC4A10, C13orf42, TMX3, CRYGA, NPSR1, GRIA1, MOXD1
Column: 41588_2026_2755_MOESM6_ESM.xlsx-top1k_proteinCoding_gene-Topic42_Gene

Paper: PMC13649587 (part 14 of 16)
